Source: Rummagene, which extracts columns of genes from supplementary tables. Genes are given as human symbols even where the study used another organism, and not in the table's order.

Genes (18): ILKAP, UNC119B, CCT4, SNAP91, NDUFS1, ARHGAP20, POLR1C, PODNL1, SNX1, CCDC149, GOLGB1, ADCY7, PHLDA1, TMED3, SLC29A3, IRF7, SPTLC2, TRIP12
Column: Table_1.XLS-S1_1_Aging_GTEx_UK70Less_Lists-Unnamed_144
Caption: or High vs. Normal were combined as the DEGs for that brain region (see **Supplementary Table 1**)  Click here for additional data file

Genes (17): WWC2, PORCN, RFX1, ECM2, P2RY6, ARRDC4, GRIN2B, PLEKHM3, ADD2, CNTN4, PCDH7, IQGAP1, EHBP1, MIX23, ZNF622, DRD4, GNB4
Column: Table_1.XLS-S1_1_Aging_GTEx_UK70Less_Lists-Unnamed_145
Caption: or High vs. Normal were combined as the DEGs for that brain region (see **Supplementary Table 1**)  Click here for additional data file

Genes (18): UBFD1, MUC6, NKAIN2, RPE, COPS7A, SUMF1, ARAP2, UGP2, CDH23, WDR5B, PALM3, UBE2K, PPARGC1B, KIF26B, GFOD2, GRM3, TRAF3IP2, GSG1L
Column: Table_1.XLS-S1_1_Aging_GTEx_UK70Less_Lists-Unnamed_146
Caption: or High vs. Normal were combined as the DEGs for that brain region (see **Supplementary Table 1**)  Click here for additional data file

Genes (17): CDYL2, GABRA4, ATP6V1B1, LANCL1, AFTPH, PSMD7, RIN3, DPP7, DUSP7, VSTM2B, ANKRD28, CDKN1C, NCKAP1L, TTC12, ZNF229, GJA1, HSPBAP1
Column: Table_1.XLS-S1_1_Aging_GTEx_UK70Less_Lists-Unnamed_147
Caption: or High vs. Normal were combined as the DEGs for that brain region (see **Supplementary Table 1**)  Click here for additional data file

Genes (17): SIPA1, RASL11B, NUPR1, PDGFA, RPN1, KRIT1, RNF217, IL20RA, LRRTM2, SUSD1, CDYL2, CHERP, ACSL3, CEP68, GALNT15, PAFAH1B1, OLFML1
Column: Table_1.XLS-S1_1_Aging_GTEx_UK70Less_Lists-Unnamed_148
Caption: or High vs. Normal were combined as the DEGs for that brain region (see **Supplementary Table 1**)  Click here for additional data file

Genes (17): P2RY2, MSL2, TEX9, EPHA5, SCG2, TSPAN5, HSBP1, CPD, PTPN3, CTNNA1, DYRK2, ACCS, TOP2B, CERS1, RIC8A, RAB1A, NHSL1
Column: Table_1.XLS-S1_1_Aging_GTEx_UK70Less_Lists-Unnamed_149
Caption: or High vs. Normal were combined as the DEGs for that brain region (see **Supplementary Table 1**)  Click here for additional data file

Genes (17): TTYH3, AP2B1, USP53, RGS12, PHF21A, SERINC5, ZC3H12D, GPX3, ITGA9, EFNB3, AP1S3, PARM1, ACTR2, PDXP, KCNK10, RFXANK, DBR1
Column: Table_1.XLS-S1_1_Aging_GTEx_UK70Less_Lists-Unnamed_150
Caption: or High vs. Normal were combined as the DEGs for that brain region (see **Supplementary Table 1**)  Click here for additional data file

Genes (17): TMBIM6, OXSR1, ERCC5, DYNLT1, MAPK10, DCT, SRCIN1, C1D, MRPL44, DCHS1, TTC19, AZIN1, PLCH2, CREB3L1, UBE2Z, KCTD15, U2SURP
Column: Table_1.XLS-S1_1_Aging_GTEx_UK70Less_Lists-Unnamed_151
Caption: or High vs. Normal were combined as the DEGs for that brain region (see **Supplementary Table 1**)  Click here for additional data file

Genes (17): SPAG9, GRID2, SERPINI2, ARRDC1, BLMH, CWF19L2, MYRIP, KANK2, KCNQ5, SLC43A1, FARP2, CAMK2D, CUL3, EZR, SS18L2, NFU1, LIN37
Column: Table_1.XLS-S1_1_Aging_GTEx_UK70Less_Lists-Unnamed_152
Caption: or High vs. Normal were combined as the DEGs for that brain region (see **Supplementary Table 1**)  Click here for additional data file

Genes (17): SPATA6, ZNF197, EXOC6B, CAB39, RAB40B, DCAF7, SAXO6, DDX5, HSPB6, CPD, IQGAP2, ABCA8, GNB3, PRSS12, SERPING1, ERMARD, WDR49
Column: Table_1.XLS-S1_1_Aging_GTEx_UK70Less_Lists-Unnamed_153
Caption: or High vs. Normal were combined as the DEGs for that brain region (see **Supplementary Table 1**)  Click here for additional data file

Genes (17): MS4A6A, GOLGB1, ARL4C, CCDC9, AP2B1, COL27A1, CDCA3, ACTL6A, TLR10, LFNG, DOCK3, STAMBP, RIOK3, TRDMT1, DDX5, SRM, MAD2L1
Column: Table_1.XLS-S1_1_Aging_GTEx_UK70Less_Lists-Unnamed_154
Caption: or High vs. Normal were combined as the DEGs for that brain region (see **Supplementary Table 1**)  Click here for additional data file

Genes (17): TSR1, NDUFA3, NAA10, ZNF846, SATB2, RAB3IL1, SOX2, FMNL2, FANCB, TP73, DCTN1, PXK, RNF150, BRAT1, MAF, SMURF2, COPS8
Column: Table_1.XLS-S1_1_Aging_GTEx_UK70Less_Lists-Unnamed_155
Caption: or High vs. Normal were combined as the DEGs for that brain region (see **Supplementary Table 1**)  Click here for additional data file

Genes (17): ANGPTL2, NPY5R, ZNF302, RNF130, RBAK, CRYGS, SRR, HPS5, CCDC88B, ZNF264, RAB12, MAGI1, KCMF1, UBE2F, HCRTR1, GNG4, VIT
Column: Table_1.XLS-S1_1_Aging_GTEx_UK70Less_Lists-Unnamed_156
Caption: or High vs. Normal were combined as the DEGs for that brain region (see **Supplementary Table 1**)  Click here for additional data file

Genes (17): SLC25A32, PTPRE, ARID1A, REEP1, GALNT1, BAZ1A, HDLBP, ATP2C1, OCM, KCNK7, MEIS3, ENO4, TGOLN2, ZNF585B, NCOA5, MASP1, GPM6A
Column: Table_1.XLS-S1_1_Aging_GTEx_UK70Less_Lists-Unnamed_157
Caption: or High vs. Normal were combined as the DEGs for that brain region (see **Supplementary Table 1**)  Click here for additional data file

Genes (16): GAS2L1, GPR160, WDR17, EEF2, IMMT, RAB6B, APOD, FRAS1, TRA2A, FAM184A, SSH3, TRNT1, ADRA2C, RASGEF1C, DCAF13, VPS8
Column: Table_1.XLS-S1_1_Aging_GTEx_UK70Less_Lists-Unnamed_158
Caption: or High vs. Normal were combined as the DEGs for that brain region (see **Supplementary Table 1**)  Click here for additional data file

Genes (16): MFSD1, GLI3, ZNF682, MRPL35, KDM5B, TCEAL4, GABRA2, ARL8B, RNF152, PLCB4, TMEM156, GPR34, SLC25A4, RASD2, ANKK1, PCYT1A
Column: Table_1.XLS-S1_1_Aging_GTEx_UK70Less_Lists-Unnamed_159
Caption: or High vs. Normal were combined as the DEGs for that brain region (see **Supplementary Table 1**)  Click here for additional data file

Genes (16): THUMPD3, TBL1X, AEBP1, SLC2A9, TTC14, CDC42SE2, ARID4B, CHMP3, SRGAP2, CCNE1, CENATAC, PROM1, KIF3B, CDC14B, COX7C, SORBS2
Column: Table_1.XLS-S1_1_Aging_GTEx_UK70Less_Lists-Unnamed_160
Caption: or High vs. Normal were combined as the DEGs for that brain region (see **Supplementary Table 1**)  Click here for additional data file

Genes (16): LTBR, PHKG1, HFM1, TFRC, ZNF302, EIF2AK3, VPS37B, SFMBT2, EPB41L1, ELF1, EMC3, MRPL36, MAOB, QDPR, PAGE4, TMEM278
Column: Table_1.XLS-S1_1_Aging_GTEx_UK70Less_Lists-Unnamed_161
Caption: or High vs. Normal were combined as the DEGs for that brain region (see **Supplementary Table 1**)  Click here for additional data file

Genes (16): NEK11, FSTL5, ZNF273, STARD7, ELMO2, UBXN7, UBE2QL1, LCORL, KLRK1, MKRN2, NFKBIA, CNIH2, GABRA5, MEIS3, GDPD2, EMX1
Column: Table_1.XLS-S1_1_Aging_GTEx_UK70Less_Lists-Unnamed_162
Caption: or High vs. Normal were combined as the DEGs for that brain region (see **Supplementary Table 1**)  Click here for additional data file

Genes (16): RBPJ, CIAO1, RARG, CSF3R, LCA5L, GUSB, SAMD9L, ARHGEF6, SLC17A7, PDE6B, METTL6, NRIP2, PITPNM2, ARF3, ANKRD33B, TBC1D8B
Column: Table_1.XLS-S1_1_Aging_GTEx_UK70Less_Lists-Unnamed_163
Caption: or High vs. Normal were combined as the DEGs for that brain region (see **Supplementary Table 1**)  Click here for additional data file

Genes (16): ARAP2, SRPK3, SNAP29, FXYD2, XPA, EAF1, UNC50, PLEK, GTF2IRD1, MOG, COXFA4L2, ZNF765, COX6B2, CDH18, PI4K2B, ABL1
Column: Table_1.XLS-S1_1_Aging_GTEx_UK70Less_Lists-Unnamed_164
Caption: or High vs. Normal were combined as the DEGs for that brain region (see **Supplementary Table 1**)  Click here for additional data file

Genes (16): DPH3, PLCH2, PSMC5, TXNDC9, GTF2IRD2, GALNT14, RELL1, NCBP1, TMEM140, CDH10, MBD6, RBFOX2, EEIG1, PHLPP2, FRYL, IL11
Column: Table_1.XLS-S1_1_Aging_GTEx_UK70Less_Lists-Unnamed_165
Caption: or High vs. Normal were combined as the DEGs for that brain region (see **Supplementary Table 1**)  Click here for additional data file

Genes (16): HIP1R, CHIC2, SAR1B, OXNAD1, PCYT1B, PGM2, WBP4, OXCT1, GTF2IRD2B, NPPA, ZNF530, CTNNBIP1, MARVELD3, CREG2, RP2, SEC61G
Column: Table_1.XLS-S1_1_Aging_GTEx_UK70Less_Lists-Unnamed_166
Caption: or High vs. Normal were combined as the DEGs for that brain region (see **Supplementary Table 1**)  Click here for additional data file

Genes (16): HTR1A, TTL, PON2, PPP1R15B, RFC1, SCYL2, ZNF385D, TMEM67, FPR3, MAGED1, FAT4, SALL1, GSX1, PTPRA, TMEM165, DHDDS
Column: Table_1.XLS-S1_1_Aging_GTEx_UK70Less_Lists-Unnamed_167
Caption: or High vs. Normal were combined as the DEGs for that brain region (see **Supplementary Table 1**)  Click here for additional data file

Genes (16): RGS7BP, TRO, CDK16, PRDM9, PPP1R35, SFRP1, THAP11, REST, NKIRAS1, RPS6KA1, HCK, PARM1, TMEM255B, SUCLG1, ACTR3, PHIP
Column: Table_1.XLS-S1_1_Aging_GTEx_UK70Less_Lists-Unnamed_168
Caption: or High vs. Normal were combined as the DEGs for that brain region (see **Supplementary Table 1**)  Click here for additional data file

Genes (16): DOT1L, PRDM7, PABPN1, DDX18, SNCA, TEX2, PHF3, KIF3B, IPO13, ELOVL6, MOSPD3, YTHDC1, GRIK3, SGTB, RRAGB, NR1D2
Column: Table_1.XLS-S1_1_Aging_GTEx_UK70Less_Lists-Unnamed_169
Caption: or High vs. Normal were combined as the DEGs for that brain region (see **Supplementary Table 1**)  Click here for additional data file

Genes (16): TFR2, ZNF446, ANK2, ABCB7, HOMER1, FITM1, EPB41L1, CAPS2, GNB2, ST6GALNAC3, PTPRG, RALB, THAP6, DYNC1LI1, PFKFB2, NEGR1
Column: Table_1.XLS-S1_1_Aging_GTEx_UK70Less_Lists-Unnamed_170
Caption: or High vs. Normal were combined as the DEGs for that brain region (see **Supplementary Table 1**)  Click here for additional data file

Genes (16): CLASP2, CDHR3, SETD7, PGM2L1, STRN4, IRF9, CAMK4, RAP1A, NUP54, FAM76A, RWDD2B, ZNF704, RBMX, GDAP1L1, CNTNAP5, ATAD5
Column: Table_1.XLS-S1_1_Aging_GTEx_UK70Less_Lists-Unnamed_171
Caption: or High vs. Normal were combined as the DEGs for that brain region (see **Supplementary Table 1**)  Click here for additional data file

Genes (14): LSMEM1, TNFAIP2, TBC1D9, SLC30A5, KIAA1143, SYBU, RSPO1, ANTXR2, POLR2D, NREP, ZW10, SNAP29, LANCL1, LAMC1
Column: Table_1.XLS-S1_1_Aging_GTEx_UK70Less_Lists-Unnamed_172
Caption: or High vs. Normal were combined as the DEGs for that brain region (see **Supplementary Table 1**)  Click here for additional data file

Genes (14): TPM1, RAP1GDS1, CACNG4, EIF3L, ARPC5, HINT1, MFAP1, IMP4, SMO, XRCC3, SCD5, KCNV1, ZDHHC3, TLL1
Column: Table_1.XLS-S1_1_Aging_GTEx_UK70Less_Lists-Unnamed_173
Caption: or High vs. Normal were combined as the DEGs for that brain region (see **Supplementary Table 1**)  Click here for additional data file

Genes (14): SOWAHA, THAP9, TOX3, UBN2, PCYT1B, FSD1L, SPTBN5, CCDC93, ERBB4, SPOCK3, RGL1, FAM168B, DMXL2, POC1A
Column: Table_1.XLS-S1_1_Aging_GTEx_UK70Less_Lists-Unnamed_174
Caption: or High vs. Normal were combined as the DEGs for that brain region (see **Supplementary Table 1**)  Click here for additional data file

Genes (14): ELFN1, WWC2, DIAPH1, CLEC5A, PAPSS2, UBAP1L, HADHA, ALAS1, PLEKHB2, MAGED1, TCEA2, TRMT10A, NRIP3, RALGAPA1
Column: Table_1.XLS-S1_1_Aging_GTEx_UK70Less_Lists-Unnamed_175
Caption: or High vs. Normal were combined as the DEGs for that brain region (see **Supplementary Table 1**)  Click here for additional data file

Genes (14): CLEC14A, DUSP3, ZNF282, WDR82, ING2, WDR11, ELK3, TRO, PARP16, PPP2R2B, MTTP, SLC30A6, NTNG2, MGAT5
Column: Table_1.XLS-S1_1_Aging_GTEx_UK70Less_Lists-Unnamed_176
Caption: or High vs. Normal were combined as the DEGs for that brain region (see **Supplementary Table 1**)  Click here for additional data file

Genes (14): CLN6, RAB3GAP1, KDM1B, CAMK2A, SLC30A4, AGGF1, TET3, ZNF783, SAMD12, SUN1, RRAGB, GNL3, AIMP1, TTC8
Column: Table_1.XLS-S1_1_Aging_GTEx_UK70Less_Lists-Unnamed_177
Caption: or High vs. Normal were combined as the DEGs for that brain region (see **Supplementary Table 1**)  Click here for additional data file

Genes (14): DLG3, GLT8D1, ORC4, CFI, SYNPO, FTSJ1, REEP1, PML, SKIC3, TEKT1, OXCT1, NLGN1, DDX60, ATG9B
Column: Table_1.XLS-S1_1_Aging_GTEx_UK70Less_Lists-Unnamed_178
Caption: or High vs. Normal were combined as the DEGs for that brain region (see **Supplementary Table 1**)  Click here for additional data file

Genes (14): ERC2, HSD17B4, ATG4A, ISLR, GNL1, KIF5C, SESTD1, TRAF3IP3, CACNA1G, LTBR, ASIC3, LARP7, CYFIP2, TMEM196
Column: Table_1.XLS-S1_1_Aging_GTEx_UK70Less_Lists-Unnamed_179
Caption: or High vs. Normal were combined as the DEGs for that brain region (see **Supplementary Table 1**)  Click here for additional data file

Genes (14): GJA5, VAMP7, ARF4, TMEFF2, CSPG4, MAPK1, ANXA5, PAWR, DDX60L, PTTG1, IRF8, SH3TC2, MMADHC, ZNF596
Column: Table_1.XLS-S1_1_Aging_GTEx_UK70Less_Lists-Unnamed_180
Caption: or High vs. Normal were combined as the DEGs for that brain region (see **Supplementary Table 1**)  Click here for additional data file

Genes (13): GABRB2, FGF17, MATN2, SLMAP, ANKRD44, AFG2A, CSRNP2, ADAM23, WAS, SLC4A10, TAPBPL, PSTPIP1, KIF13A
Column: Table_1.XLS-S1_1_Aging_GTEx_UK70Less_Lists-Unnamed_181
Caption: or High vs. Normal were combined as the DEGs for that brain region (see **Supplementary Table 1**)  Click here for additional data file

Genes (13): PDHB, ARHGAP4, TCIRG1, TBC1D2B, TRIP12, SLC24A1, VAMP1, GCA, ELMOD2, GABRA1, KLK7, MRS2, SORBS3
Column: Table_1.XLS-S1_1_Aging_GTEx_UK70Less_Lists-Unnamed_182
Caption: or High vs. Normal were combined as the DEGs for that brain region (see **Supplementary Table 1**)  Click here for additional data file

Genes (13): MYO5A, SCARA3, UBR5, SMARCA5, ISG20, PSMD6, KIAA0319, TENM2, STK39, ATG16L1, IFT54, TTC9B, TTYH3
Column: Table_1.XLS-S1_1_Aging_GTEx_UK70Less_Lists-Unnamed_183
Caption: or High vs. Normal were combined as the DEGs for that brain region (see **Supplementary Table 1**)  Click here for additional data file

Genes (13): PRICKLE2, PGM3, SLC10A7, SRF, SYN2, ALDH1A3, ANKRD28, HEY2, KTN1, AZIN1, UBR3, CPLX2, POP1
Column: Table_1.XLS-S1_1_Aging_GTEx_UK70Less_Lists-Unnamed_184
Caption: or High vs. Normal were combined as the DEGs for that brain region (see **Supplementary Table 1**)  Click here for additional data file

Genes (13): SNX14, GNG11, SLC6A15, ARPP21, TM4SF5, DNAJB5, MAGI1, PIN1, SIMC1, SPAG1, DYNC1I2, RHBDF1, ARFIP1
Column: Table_1.XLS-S1_1_Aging_GTEx_UK70Less_Lists-Unnamed_185
Caption: or High vs. Normal were combined as the DEGs for that brain region (see **Supplementary Table 1**)  Click here for additional data file

Genes (13): AXIN1, GPRIN1, GLI4, UBA3, DYNLT5, PALLD, GNAQ, RARS2, OLA1, HSD11B1, HIRA, MAML2, ITGA9
Column: Table_1.XLS-S1_1_Aging_GTEx_UK70Less_Lists-Unnamed_186
Caption: or High vs. Normal were combined as the DEGs for that brain region (see **Supplementary Table 1**)  Click here for additional data file

Genes (12): ARL6IP5, ANKRD34A, CDK19, TSPAN17, CTDSPL, PTPRC, ZC3H3, NEK1, SCRN3, BACE1, SVEP1, CCDC78
Column: Table_1.XLS-S1_1_Aging_GTEx_UK70Less_Lists-Unnamed_187
Caption: or High vs. Normal were combined as the DEGs for that brain region (see **Supplementary Table 1**)  Click here for additional data file

Genes (13): SCN1B, ZDHHC3, NDEL1, DDX41, PARP10, IGFALS, ROBO1, AGPS, CEP85L, FBXO8, PELI2, IL34, CADM2
Column: Table_1.XLS-S1_1_Aging_GTEx_UK70Less_Lists-Unnamed_188
Caption: or High vs. Normal were combined as the DEGs for that brain region (see **Supplementary Table 1**)  Click here for additional data file

Genes (13): MTHFD2L, N4BP3, SOX4, CEP44, SYT13, UBE2E3, NBEAL1, CATSPERQ, TBC1D32, DOCK3, PCDH10, CLDN9, CHMP2B
Column: Table_1.XLS-S1_1_Aging_GTEx_UK70Less_Lists-Unnamed_189
Caption: or High vs. Normal were combined as the DEGs for that brain region (see **Supplementary Table 1**)  Click here for additional data file

Genes (13): PCBP4, CALB2, EMP2, PPP1R16A, AIG1, ZC3H15, MUC12, ZC3H13, AGA, NHP2, EML5, CGGBP1, GAB3
Column: Table_1.XLS-S1_1_Aging_GTEx_UK70Less_Lists-Unnamed_190
Caption: or High vs. Normal were combined as the DEGs for that brain region (see **Supplementary Table 1**)  Click here for additional data file

Genes (13): ASNSD1, ZNF251, NSUN3, MUC3A, SSTR1, IGF2R, PXMP4, CYP20A1, GXYLT2, PALB2, NPIPA2, MGAT4B, LRP2BP
Column: Table_1.XLS-S1_1_Aging_GTEx_UK70Less_Lists-Unnamed_191
Caption: or High vs. Normal were combined as the DEGs for that brain region (see **Supplementary Table 1**)  Click here for additional data file

Genes (12): ARL6, TSPAN6, BPHL, MFSD6, HYCC1, ZIC4, NAV3, HCN1, PPP2R5A, ZNF34, NPIPA5, NET1
Column: Table_1.XLS-S1_1_Aging_GTEx_UK70Less_Lists-Unnamed_192
Caption: or High vs. Normal were combined as the DEGs for that brain region (see **Supplementary Table 1**)  Click here for additional data file

Genes (13): CHST1, WSCD1, PPP1R11, PCM1, RNF13, ENTREP1, CMSS1, NAV2, HECW2, FAM47E, NPIPB6, IRX1, PDE1C
Column: Table_1.XLS-S1_1_Aging_GTEx_UK70Less_Lists-Unnamed_193
Caption: or High vs. Normal were combined as the DEGs for that brain region (see **Supplementary Table 1**)  Click here for additional data file

Genes (13): DACT1, FBRS, TRMT10C, MARS2, TOM1L1, STBD1, HDHD3, TBL1XR1, PRRC2A, NIPBL, DPY19L1, SCN3B, USP24
Column: Table_1.XLS-S1_1_Aging_GTEx_UK70Less_Lists-Unnamed_194
Caption: or High vs. Normal were combined as the DEGs for that brain region (see **Supplementary Table 1**)  Click here for additional data file

Genes (13): ALCAM, PLCL1, PNOC, KIF1C, RBMS2, LIFR, PDE9A, AP2M1, HPCA, AMPH, PRRT1, TOR2A, HSD3B7
Column: Table_1.XLS-S1_1_Aging_GTEx_UK70Less_Lists-Unnamed_195
Caption: or High vs. Normal were combined as the DEGs for that brain region (see **Supplementary Table 1**)  Click here for additional data file

Genes (13): TGFB1I1, CDK9, IFT57, CALN1, HIVEP3, TRIM4, ATP2A2, COLEC12, KCNIP4, COL20A1, BZW1, ZBTB22, ITGA2
Column: Table_1.XLS-S1_1_Aging_GTEx_UK70Less_Lists-Unnamed_196
Caption: or High vs. Normal were combined as the DEGs for that brain region (see **Supplementary Table 1**)  Click here for additional data file

Genes (13): NIF3L1, SLC35A5, SYNGAP1, IL6ST, COQ4, HIP1, TGFB1, SEPSECS, GREM1, CMTM3, CIITA, SYT5, ZFP91
Column: Table_1.XLS-S1_1_Aging_GTEx_UK70Less_Lists-Unnamed_197
Caption: or High vs. Normal were combined as the DEGs for that brain region (see **Supplementary Table 1**)  Click here for additional data file

Genes (13): SEL1L3, DYNC2I2, ADAM22, NDUFB3, PRKD3, HMGA1, CNTF, HSF4, ISLR2, NAA50, SLC29A4, MIER3, CAMK4
Column: Table_1.XLS-S1_1_Aging_GTEx_UK70Less_Lists-Unnamed_198
Caption: or High vs. Normal were combined as the DEGs for that brain region (see **Supplementary Table 1**)  Click here for additional data file

Genes (12): NOL3, ZNF362, MCM7, PTPRO, LSAMP, PACSIN1, SMURF1, SREK1, PHYHD1, WDR12, GRIN2D, RFC1
Column: Table_1.XLS-S1_1_Aging_GTEx_UK70Less_Lists-Unnamed_199
Caption: or High vs. Normal were combined as the DEGs for that brain region (see **Supplementary Table 1**)  Click here for additional data file

Genes (13): TNPO1, KPNA1, CTNND2, FOXJ1, MTCH1, ZDHHC1, CD14, NDUFS1, RIMBP2, CUX2, CCNG2, NUP188, RELN
Column: Table_1.XLS-S1_1_Aging_GTEx_UK70Less_Lists-Unnamed_200
Caption: or High vs. Normal were combined as the DEGs for that brain region (see **Supplementary Table 1**)  Click here for additional data file

Genes (13): UBQLN1, UBE2H, INTS10, ODAD4, RPN1, ALCAM, ZFHX3, AGPAT2, BTBD9, FRAS1, AP3B1, FASTKD2, DCAF12
Column: Table_1.XLS-S1_1_Aging_GTEx_UK70Less_Lists-Unnamed_201
Caption: or High vs. Normal were combined as the DEGs for that brain region (see **Supplementary Table 1**)  Click here for additional data file

Genes (12): METTL21A, CALB1, TUBA1A, HNRNPDL, SLC39A3, ALDH1A3, CLEC4A, GUCA1A, CRISPLD2, BRAF, TMCC1, LCN12
Column: Table_1.XLS-S1_1_Aging_GTEx_UK70Less_Lists-Unnamed_202
Caption: or High vs. Normal were combined as the DEGs for that brain region (see **Supplementary Table 1**)  Click here for additional data file

Genes (13): ZMAT1, CSNK2A2, BHLHE40, SNCA, PRPH2, ENTPD2, TACC1, RNF166, CHIC1, ATP2C1, PLEKHM3, TUBA1B, VCAN
Column: Table_1.XLS-S1_1_Aging_GTEx_UK70Less_Lists-Unnamed_203
Caption: or High vs. Normal were combined as the DEGs for that brain region (see **Supplementary Table 1**)  Click here for additional data file

Genes (13): CETN3, METTL9, RPE, HIC1, RAP1GDS1, WSB2, DPP7, TXLNB, ZFHX3, RPL7L1, MRPL3, ZNF704, SENP6
Column: Table_1.XLS-S1_1_Aging_GTEx_UK70Less_Lists-Unnamed_204
Caption: or High vs. Normal were combined as the DEGs for that brain region (see **Supplementary Table 1**)  Click here for additional data file

Genes (13): TRIM22, UBA5, GPBAR1, ARRDC1, LANCL1, CAST, ST6GALNAC2, TP53INP1, KLHDC3, EEIG2, NDST3, SMG6, BCL9L
Column: Table_1.XLS-S1_1_Aging_GTEx_UK70Less_Lists-Unnamed_205
Caption: or High vs. Normal were combined as the DEGs for that brain region (see **Supplementary Table 1**)  Click here for additional data file

Genes (13): FOCAD, KCNC1, TNS1, SRPRB, P2RX1, SETD7, SRF, ST6GALNAC1, LIX1, GRIK1, AKR1C3, TMEM169, NAV1
Column: Table_1.XLS-S1_1_Aging_GTEx_UK70Less_Lists-Unnamed_206
Caption: or High vs. Normal were combined as the DEGs for that brain region (see **Supplementary Table 1**)  Click here for additional data file

Genes (13): RAB33B, ETFDH, CUBN, AGTPBP1, GSK3A, WDR36, CD84, CDK8, LRRC73, ATP11A, ARMC8, PELP1, DES
Column: Table_1.XLS-S1_1_Aging_GTEx_UK70Less_Lists-Unnamed_207
Caption: or High vs. Normal were combined as the DEGs for that brain region (see **Supplementary Table 1**)  Click here for additional data file

Genes (13): TLL1, SLC39A12, PGGT1B, TMOD1, ACSL3, CHRNE, WASF2, FTL, MRPS22, KHDRBS2, JUN, FMNL3, AASDHPPT
Column: Table_1.XLS-S1_1_Aging_GTEx_UK70Less_Lists-Unnamed_208
Caption: or High vs. Normal were combined as the DEGs for that brain region (see **Supplementary Table 1**)  Click here for additional data file

Genes (13): PTPN3, EXT1, B3GNT2, DRAM2, WDFY1, KBTBD3, EPC1, CHST2, SEMA6A, GPS2, NDUFAF4, TRPM7, WWC2
Column: Table_1.XLS-S1_1_Aging_GTEx_UK70Less_Lists-Unnamed_209
Caption: or High vs. Normal were combined as the DEGs for that brain region (see **Supplementary Table 1**)  Click here for additional data file

Genes (12): MDN1, CUL3, AGAP6, FAXC, NEGR1, COMMD2, PTGR1, SKIC3, HSD17B4, LAMP1, SLC22A3, ZFP36L2
Column: Table_1.XLS-S1_1_Aging_GTEx_UK70Less_Lists-Unnamed_210
Caption: or High vs. Normal were combined as the DEGs for that brain region (see **Supplementary Table 1**)  Click here for additional data file

Genes (11): PROX1, JAZF1, FGF1, PFN2, PAM, POLE3, SLC16A9, SOX15, MFF, SLC6A9, SOBP
Column: Table_1.XLS-S1_1_Aging_GTEx_UK70Less_Lists-Unnamed_211
Caption: or High vs. Normal were combined as the DEGs for that brain region (see **Supplementary Table 1**)  Click here for additional data file

Genes (13): MGST2, AGFG1, MAPK7, SUPV3L1, DEDD, SIAH2, GPR107, CLVS2, MAGI1, TRIM16, SERINC3, MEGF10, NREP
Column: Table_1.XLS-S1_1_Aging_GTEx_UK70Less_Lists-Unnamed_212
Caption: or High vs. Normal were combined as the DEGs for that brain region (see **Supplementary Table 1**)  Click here for additional data file

Genes (13): MED12L, PRPF6, LOX, VAV2, DCUN1D1, PID1, ADAM28, MFAP4, PRRC1, OPTN, NCOA7, HKDC1, DCTN5
Column: Table_1.XLS-S1_1_Aging_GTEx_UK70Less_Lists-Unnamed_213
Caption: or High vs. Normal were combined as the DEGs for that brain region (see **Supplementary Table 1**)  Click here for additional data file

Genes (13): UNC5D, RAPGEF6, ELL2, SLC22A23, PTHLH, RSRC1, TRIP12, THADA, RHBDL3, CENPW, AIFM2, MLLT10, SLC26A2
Column: Table_1.XLS-S1_1_Aging_GTEx_UK70Less_Lists-Unnamed_214
Caption: or High vs. Normal were combined as the DEGs for that brain region (see **Supplementary Table 1**)  Click here for additional data file

Genes (12): FNIP1, SLC16A14, PSMG4, MAPK8, TMEM200A, KPNA4, MGAT4B, CELF3, PCGF2, RASGRF2, ARPC1B, IDH3A
Column: Table_1.XLS-S1_1_Aging_GTEx_UK70Less_Lists-Unnamed_215
Caption: or High vs. Normal were combined as the DEGs for that brain region (see **Supplementary Table 1**)  Click here for additional data file

Genes (13): CAB39, CCNI2, ARPC1A, MLLT11, TNIP3, LIPA, ANAPC16, DUSP3, PPM1L, RXRB, HIVEP2, PGAP3, TSPAN14
Column: Table_1.XLS-S1_1_Aging_GTEx_UK70Less_Lists-Unnamed_216
Caption: or High vs. Normal were combined as the DEGs for that brain region (see **Supplementary Table 1**)  Click here for additional data file

Genes (13): B3GALNT1, TAF11, PSMD1, ABTB2, SFXN2, MKKS, CHD7, LEAP2, DHRS9, B3GNT5, SAMD5, SLC35G1, CASC3
Column: Table_1.XLS-S1_1_Aging_GTEx_UK70Less_Lists-Unnamed_217
Caption: or High vs. Normal were combined as the DEGs for that brain region (see **Supplementary Table 1**)  Click here for additional data file

Genes (13): JUP, TCF7, LRRC1, PRKCI, NPTX1, ZNF789, TTYH3, RASGRP1, AGAP1, CUZD1, MMADHC, OPALIN, SNX3
Column: Table_1.XLS-S1_1_Aging_GTEx_UK70Less_Lists-Unnamed_218
Caption: or High vs. Normal were combined as the DEGs for that brain region (see **Supplementary Table 1**)  Click here for additional data file

Genes (13): SAR1B, CMAS, FANK1, ASB1, TBL1XR1, LIPH, MPHOSPH8, ODAD4, PGM3, OTOF, MYT1, CACUL1, FAM220A
Column: Table_1.XLS-S1_1_Aging_GTEx_UK70Less_Lists-Unnamed_219
Caption: or High vs. Normal were combined as the DEGs for that brain region (see **Supplementary Table 1**)  Click here for additional data file

Genes (13): SLC9A9, PBRM1, VENTX, MRPL47, HIGD1B, DGKB, SYT9, NNT, CAPZB, RWDD2A, SAMD12, PCBD2, NDUFA10
Column: Table_1.XLS-S1_1_Aging_GTEx_UK70Less_Lists-Unnamed_220
Caption: or High vs. Normal were combined as the DEGs for that brain region (see **Supplementary Table 1**)  Click here for additional data file

Genes (13): MYOT, RNF141, NDUFB5, SMAD5, ST13, LRRC56, GRIK2, TMEM198, ANKMY2, HDLBP, LRRC37A, YPEL1, ROBO2
Column: Table_1.XLS-S1_1_Aging_GTEx_UK70Less_Lists-Unnamed_221
Caption: or High vs. Normal were combined as the DEGs for that brain region (see **Supplementary Table 1**)  Click here for additional data file

Genes (13): ACTG1, EIF4EBP3, FARP2, NAV2, SPRED1, ZNF652, POLR3G, DCUN1D1, BZW2, KRTAP19-6, TPM2, DRD4, CD164
Column: Table_1.XLS-S1_1_Aging_GTEx_UK70Less_Lists-Unnamed_222
Caption: or High vs. Normal were combined as the DEGs for that brain region (see **Supplementary Table 1**)  Click here for additional data file

Genes (13): MUC6, KRTAP19-7, SLC6A5, CRBN, FAM117A, TMCO6, PLEKHG4B, INF2, EIF4A2, TBC1D32, CYCS, BIN2, COL18A1
Column: Table_1.XLS-S1_1_Aging_GTEx_UK70Less_Lists-Unnamed_223
Caption: or High vs. Normal were combined as the DEGs for that brain region (see **Supplementary Table 1**)  Click here for additional data file

Genes (13): HARS2, SIPA1L2, MMD, COL1A1, ARL8B, KIAA1549L, CHRNA10, REEP3, RFC4, FUCA2, DDX46, JAZF1, NXPH1
Column: Table_1.XLS-S1_1_Aging_GTEx_UK70Less_Lists-Unnamed_224
Caption: or High vs. Normal were combined as the DEGs for that brain region (see **Supplementary Table 1**)  Click here for additional data file

Genes (13): RCAN3, PCDHB16, STK33, SPIN1, EXT2, GGCT, ATG7, THUMPD3, MKRN2, MBTD1, SST, PLAGL1, SQLE
Column: Table_1.XLS-S1_1_Aging_GTEx_UK70Less_Lists-Unnamed_225
Caption: or High vs. Normal were combined as the DEGs for that brain region (see **Supplementary Table 1**)  Click here for additional data file

Genes (13): MRPS24, ADRA2A, DLG2, LHFPL4, NFE2L3, CUTC, OSTN, EVI5L, PAK1, PLEKHA7, STK32A, SMARCD2, PPM1E
Column: Table_1.XLS-S1_1_Aging_GTEx_UK70Less_Lists-Unnamed_226
Caption: or High vs. Normal were combined as the DEGs for that brain region (see **Supplementary Table 1**)  Click here for additional data file

Genes (13): EXPH5, FGF12, CACNG5, COX15, BBOX1, NCAM1, ATG7, DPYSL3, AMOTL1, NKD2, PDE1C, FOXN2, ZMIZ2
Column: Table_1.XLS-S1_1_Aging_GTEx_UK70Less_Lists-Unnamed_227
Caption: or High vs. Normal were combined as the DEGs for that brain region (see **Supplementary Table 1**)  Click here for additional data file

Paper: PMC8675870 (part 3 of 8)
